Paper: PMC12117681
Gene lists read by software from the paper's tables and supplementary files (Rummagene). Names were converted to human gene symbols, whatever the organism studied; row order is not kept.

Column: 12920_2025_2166_MOESM3_ESM.xlsx-Table_10_E_vs_S_JIA_haplos-Unnamed_29
Genes (18): COG6, FAS, HBP1, IL2RA, IL2RB, JAK1, JAZF1, LTBR, PTH1R, PTPN2, RNF215, RUNX1, RUNX3, STAT4, TYK2, UBE2L3, WDFY4, ZFP36L1

Column: 12920_2025_2166_MOESM3_ESM.xlsx-Table_13_A_vs_P_JIA_haplos-Unnamed_29
Genes (19): COG6, FAS, HBP1, IL2RA, IL2RB, JAK1, JAZF1, LTBR, PTH1R, PTPN2, PTPN22, RNF215, RUNX1, RUNX3, STAT4, TYK2, UBE2L3, WDFY4, ZFP36L1
